Paper: PMC4835787
Source: Rummagene, which extracts columns of genes from supplementary tables. Genes are given as human symbols even where the study used another organism, and not in the table's order.

Column: srep24545.nxml--Gene_name
Caption: (up:5 down:3) overlapped DE exon-skipping events while 19 of them altered its coding sequence (**Table 1**)  List of exon-skipping events identified by MISO and DEXSeqDay5YDJCDLGAP5LAS1LEZH2TARBP2UAP1NUMA1CSNK1G3KRT8DPH7MCM3INSIG1ACYP1ORMDL1FAM13BPHKA1IKBIPASPMNUMBRRBP1DIS3HRASSRP9PPHLN1TIAL1SMIM7SCARB1CTC-429P9.4
Genes (27): EZH2, MCM3, HRAS, DIS3, DLGAP5, ASPM, IKBIP, ORMDL1, UAP1, PHKA1, ACYP1, NUMB, TARBP2, DPH7, RRBP1, LAS1L, FAM13B, CSNK1G3, TIAL1, YDJC, PPHLN1, KRT8, SMIM7, SCARB1, INSIG1, NUMA1, SRP9
